Paper: PMC10161546
Source: Rummagene, which extracts columns of genes from supplementary tables. Genes are given as human symbols even where the study used another organism, and not in the table's order.

Column: 12870_2023_4166_MOESM4_ESM.xlsx-RT-qPCR-Unnamed_1; 12870_2023_4166_MOESM4_ESM.xlsx-Gene_Primers_sequences-Table_S5_2_Sequences_of_gene-specific_primers_developed_from_gene_s_exons_sequences_of_candidate_genes
Caption: (Table 2) were used in RT-qPCR-based DEG analysis (Fig. 4; Table S1 and Table **S5**)  Supplementary Material 4
Genes (6): GPANK1, C6orf47, PRB3, MSH5, BAG6, CLIC1
